Paper: PMC12077129
Gene lists read by software from the paper's tables and supplementary files (Rummagene). Names were converted to human gene symbols, whatever the organism studied; row order is not kept.

Column: mbio.04060-24.nxml-TABLE_1-Unnamed_10
Genes (5): ACTN4, ARMCX3, NECAP1, TUSC2, XRCC6

Column: mbio.04060-24.nxml-TABLE_2-Unnamed_8
Genes (6): BNIP3L, H1-5, PRDX1, PTPN6, RPL24, RRBP1

Column: mbio.04060-24-s0004.xlsx-p7_RNA_targets-V2
Genes (99): ACTL6A, ACTN4, AKAP13, ANO10, APLP2, ARFGEF1, ARHGAP1, ARHGAP10, ARID4A, ARMCX3, ARPC2, ARPC5L, ATRN, ATXN2L, BCL9, CCDC91, CEP170B, CEP192, CKAP2, CNGB3, CNNM2, DAPK1, DCTN1, DENND1A, EIF4A2, ELF2, ENTR1, ERBB4, ERICH1, ETV6, EXOC4, EYS, FAM120B, FAN1, FOXK2, FSTL4, GDF10, GFM2, GTF3C1, GYS1, HDAC9, HNRNPA2B1, HNRNPH1, HOMER1, INSC, INSIG2, LMTK2, LRRFIP2, MAN2C1, MTCH1, MYH9, NAA10, NECAP1, OS9, PAXBP1, PCYT1A, PEG10, PFN1, PGM3, PIK3R4, PLIN4, PPARG, PPFIA4, PPP1R13B, PRP4K, PRRC2C, PTMA, RAB1A, RGS20, RGS9, ROBO2, RORA, RRAD, RSRC2, SAMD4A, SDF4, SH3RF1, SLAIN2, SLC25A4, SLC30A9, SLC45A4, SMARCA2, SMARCD2, SNTG2, SNX29, SPAG9, SPTY2D1, SYCE1L, TCHP, TKT, TUBB4B, TUSC2, URM1, USP14, VAPA, VSTM2L, XRCC6, YWHAQ, ZNF263
